Paper: PMC10166879
Gene lists read by software from the paper's tables and supplementary files (Rummagene). Names were converted to human gene symbols, whatever the organism studied; row order is not kept.

Column: Table_3.xlsx-Sheet1-Antibody
Caption: Click here for additional data file
Genes (6): CCNB2 CDK1 CDKN1A GAPDH HDAC1 METTL16
